Gene lists read by software from the paper's tables and supplementary files (Rummagene). Names were converted to human gene symbols, whatever the organism studied; row order is not kept.

Genes (12): PON2, DSC3, HLA-C, GALC, FGL1, SERPINA1, CFB, PON1, MST1, ITIH1, KNG1, SERPINA10
Column: 41467_2024_Article_45233.nxml-Table_1-Gene

Genes (7): GIP, LOXL1, WDR1, PIP4K2A, SPTB, CHID1, SCFD1
Column: 41467_2024_Article_45233.nxml-Table_3-Gene

Genes (240): SLC44A2, PCSK9, COL6A3, KRT75, GSTP1, SERPINF1, LPA, SAA2, ADGRF5, ESYT2, SPTA1, CHGB, HLA-C, APOL1, APOBR, C7, CCT6B, ACAN, CELSR1, GSTM5, CPNE1, THBS1, FLG2, TRIM25, OR10T2, ADH4, ENO3, FGL1, GP1BA, HGFAC, LBP, ANKFN1, UGT1A6, KRT77, AKAP19, A1BG, MMS19, FGB, KRT74, F5, TLN1, MYO1C, HCLS1, CYFIP1, KRT3, COLEC11, MMP3, TJP2, THBS4, VCAN, LRG1, TOR1A, BPI, ZNF774, LOXL1, NPW, SELP, PNP, PSMB4, OAF, WDR1, SCFD1, TNXB, CHGA, C6, MMP7, F2, KRT72, OLFML1, MTTP, PLIN4, UBA6, TTLL1, MYLK, MGAT1, MST1, KRT4, CAPN2, BANK1, GAA, SPRR2D, PGLYRP2, VPS33B, TUBB1, GZMB, PREX1, SFTPD, TF, KRT76, APOA4, F13A1, CDH11, F7, MYO18A, UQCR10, GSDMA, XYLT2, CP, IGFBP3, SPINK5, PTPRJ, PDLIM7, PLBD1, HRNR, LTF, CPB2, GC, DKK3, INPP5B, SBSN, C8A, C1R, DPYD, HS3ST6, COMT, C17orf58, PCMT1, HDGF, CFAP77, PIP4K2A, TCN2, STK17A, PON1, KPRP, HLA-DRB1, CHI3L1, CPVL, CRISPLD2, PLEK, HEXB, TFRC, PTPRB, HBG1, CC2D1A, ME2, GRK5, ANXA11, LSR, MTHFD1, ESD, HRG, TRAP1, CFH, APEX1, ITGA2, TRIM58, AP3B1, ADAMDEC1, GCAT, ITIH4, TGM3, F13B, ATIC, C1RL, GIP, FUCA2, ACADS, SERPINA5, KNG1, CSNK2A3, CFHR1, XPC, HLA-A, AGT, PKHD1L1, FCGR2A, SOD3, NHLRC2, SERPING1, CR1, APOB, GLRX3, ISG15, CUL3, RNASEL, CLEC3B, AEBP1, ADH1C, DSC3, CTRL, SPRR1A, ADD1, MAP7, UNC13D, PLXNB2, ITIH1, BIN2, PIGR, PI16, AP3D1, CTSS, HSPG2, IFITM2, SVEP1, NIPSNAP3B, SSC4D, FCGBP, ADH1B, SERPINA10, NCF2, CHID1, SERPINA1, LIPC, EHHADH, S100A7A, SULT1A1, CFB, USP24, CRIP1, DMKN, ARHGAP45, ITGA6, IFI16, DENND3, GALC, IQGAP2, FAT1, VWF, EHD4, RPL13, SERPINF2, CPN2, PERP, CLTCL1, RELN, GOLGB1, KLKB1, GFPT2, TNC, PZP, PLEC, KYNU, SPTB, ALOX12, NID1, MYH8, PON2, MYH9, KRT13, PAAF1
Column: 41467_2024_45233_MOESM5_ESM.xlsx-Supplementary_Data_2-Unnamed_4

Genes (236): ATIC, SBSN, PIGR, KRT13, TCN2, CPN2, NPW, PLXNB2, HDGF, ACAN, ADH4, MYH9, EHHADH, UNC13D, ADD1, FUCA2, LSR, KRT72, MTTP, DMKN, SFTPD, APOBR, GAA, LBP, C1RL, RELN, PNP, PON2, CFHR1, A1BG, OLFML1, CC2D1A, USP24, PON1, RNASEL, ESYT2, KYNU, CLTCL1, VCAN, CDH11, RPL13, SERPINA1, ADGRF5, DKK3, SERPINF2, SULT1A1, COL6A3, PLEC, AP3B1, GCAT, KNG1, PCMT1, CHGB, SVEP1, FGL1, PI16, GLRX3, IGFBP3, HS3ST6, SERPINA5, HLA-A, APOB, SPRR1A, MYH8, PLEK, PIP4K2A, CRISPLD2, SERPINA10, HGFAC, PLBD1, KRT74, TLN1, TRIM58, CHID1, FGB, HRNR, GIP, SERPINF1, TFRC, MGAT1, KRT76, BPI, ADH1C, NIPSNAP3B, TRIM25, KRT4, LOXL1, CR1, MMS19, IFITM2, LIPC, GC, PCSK9, C1R, PDLIM7, MYLK, IFI16, LTF, S100A7A, CP, ALOX12, TOR1A, UGT1A6, TNC, MTHFD1, APOL1, TUBB1, ANXA11, LY6G6F, SPTA1, GP1BA, MYO18A, SPINK5, F13A1, ADAMDEC1, HSPG2, GOLGB1, ITIH1, UBA6, HLA-C, ADH1B, FCGBP, GSTP1, XYLT2, AGT, AEBP1, NHLRC2, CHI3L1, NID1, KLKB1, TRAP1, AP3D1, KRT75, SOD3, SLC44A2, BIN2, C7, F13B, XPC, ACADS, SCFD1, MMP3, SSC4D, PREX1, CPVL, APOA4, GALC, LRG1, COLEC11, PZP, SAA2, GZMB, FAT1, CELSR1, F7, THBS1, PSMB4, CPB2, TF, GRK5, KRT77, DPYD, BANK1, MMP7, CTRL, VWF, PTPRJ, SPRR2D, ANKFN1, ZNF774, PTPRB, SPTB, THBS4, PKHD1L1, APEX1, HRG, ME2, PAAF1, COMT, WDR1, CRIP1, ITGA2, GFPT2, CLEC3B, FAM47E, MAP7, CFAP77, UQCR10, IQGAP2, TJP2, CUL3, ARHGAP45, FCGR2A, F2, CHGA, KPRP, ENO3, ITIH4, STK17A, EHD4, CCT6B, PGLYRP2, INPP5B, DSC3, OAF, SERPING1, DENND3, CPNE1, ESD, HCLS1, CSNK2A3, FLG2, LPA, CAPN2, GSTM5, GSDMA, C17orf58, C8A, NCF2, APOC4, C6, PLIN4, OR10T2, CTSS, HEXB, TNXB, HLA-DRB1, ISG15, MYO1C, MST1, AKAP19, PERP, F5, ITGA6, CYFIP1, KRT3
Column: 41467_2024_45233_MOESM5_ESM.xlsx-Supplementary_Data_2-Unnamed_29

Genes (132): IQGAP2, GLRX3, TCN2, VCAN, GALC, ENO3, DKK3, GAA, SVEP1, APOB, DMKN, COLEC11, MYH9, FAT1, BIN2, AP3D1, HCLS1, KNG1, ITIH1, MMP3, PON1, PCSK9, VWF, PI16, MMP7, GP1BA, SERPINA1, CRIP1, SAA2, AGT, RELN, F13B, C7, HLA-C, CFH, LBP, GC, PTPRB, SERPING1, ADH1B, GIP, CELSR1, CLEC3B, LOXL1, SCFD1, INPP5B, FUCA2, THBS4, HDGF, SERPINF1, LIPC, HGFAC, CPN2, ITIH4, IGFBP3, CHGB, CP, ALOX12, ADAMDEC1, MST1, TLN1, BANK1, PGLYRP2, F5, APOBR, ADH4, THBS1, NID1, SOD3, UNC13D, C6, WDR1, TNC, PIGR, LSR, C8A, HSPG2, TF, TUBB1, NHLRC2, OLFML1, DSC3, F7, CAPN2, MTTP, HRG, PLEK, MTHFD1, ADGRF5, SELP, FGL1, C1R, KLKB1, F2, EHD4, CHID1, SPTA1, TNXB, HLA-A, SPINK5, PZP, OAF, ACAN, PON2, SERPINF2, CFB, CYFIP1, RPL13, HEXB, COL6A3, SSC4D, FCGBP, FGB, SERPINA10, CFHR1, ESD, HLA-DRB1, ARHGAP45, AEBP1, GSTP1, MGAT1, SERPINA5, CHGA, ITGA6, PIP4K2A, CPVL, LTF, NPW, APOL1, SPTB, APOA4, A1BG
Column: 41467_2024_45233_MOESM6_ESM.xlsx-Supplementary_Data_3-Unnamed_1

Genes (145): MANBA, PTPN4, EXOSC8, TMEM38B, CPN2, MRPL33, TGFBI, NPW, DMKN, VIM, COCH, MPZ, FGG, NRXN1, INPP5B, CAPN2, ADH1B, VBP1, SKIL, DEFB113, ADAM11, ST8SIA3, GAA, ELANE, TLR3, MAX, CTSH, MLF1, CDH7, STOML2, DPEP1, ESD, HGFAC, SEMG1, UCN3, ENO3, COL6A3, GLRX3, DHFR, ADH7, MMP1, FTMT, C2, SPINK6, SERPING1, PPIL1, CHGA, ARHGAP45, PCDH10, CELA1, HGD, SCP2D1, SOD3, CALCOCO2, TNXB, MMP7, LRP4, CYB5R2, KIR2DL3, C17orf67, TAPBPL, CD300A, ERAP2, PLEK, CGREF1, TCN2, MGAT1, GP1BA, AKR7A3, FGL1, ACVRL1, EPB41L1, HERC5, DEPP1, CRHBP, SELENOW, NSDHL, CRISP2, PCSK7, ACAN, HEXB, LILRA2, CBLN1, ADGRF5, LBP, CRIP1, SVEP1, GZMK, PCSK1N, C7, PIGR, OAF, SERPINF1, ATP1B2, LYPD3, FAM151A, DAP, CDH1, ADH4, GC, LEPR, IL11RA, HSPB1, LY75, KIRREL2, CREB3L4, PDK1, IAPP, DKK3, SIGIRR, CAMK1, PDGFRL, THBS4, RRM2, CHGB, RARRES1, SERPINF2, BTN3A3, CRIPTO, RBL2, PZP, C1RL, AXIN2, IGFBP3, KNG1, KLK7, FUT8, CFHR2, NDUFS4, POR, ARHGEF10, FCRL4, ZNF23, CDH11, SAA2, SIRPB1, HRG, RPS6KB1, A1BG, APOL1, F7, SOSTDC1, MST1, HDGF, PLA2G2A
Column: 41467_2024_45233_MOESM6_ESM.xlsx-Supplementary_Data_3-Unnamed_41

Genes (139): HCLS1, MMP3, ASGR2, DCTPP1, TCN2, TNR, MSMB, PSG1, CFHR4, MME, FCAMR, ZNF174, RAB6A, CFHR2, CFH, NCR1, DKKL1, SERPINF1, HLA-A, PLXDC2, FGA, MST1, HDGF, OSM, HRG, MAMDC2, BIN2, CFB, AMIGO2, ACOX1, ENPP5, PON1, TF, C8B, LYPD3, VMO1, PCSK7, ACP5, SOD3, FUCA1, IFT20, DKK3, THBD, FHIP2A, C4BPB, ARHGAP45, ITGA6, KIR3DL1, LBP, CD1C, CCL4, F11, SERPINF2, CD276, PZP, LBR, FNDC1, VCAN, IGFBP3, ITIH4, ITM2A, ENO3, PILRA, ADH4, VWF, DPEP1, TPRKB, HSPG2, TLR3, NID1, THBS4, PON2, REXO2, AGT, PTPRB, NOMO1, SSC5D, PGLYRP2, MMP7, CDHR5, SBSN, CKAP4, GSTP1, PTGR1, CHGB, ZP3, YAP1, FUT8, EFNB2, MANEAL, UBE2L6, PCSK9, GC, CRISP3, LY96, TYRO3, SIGLEC10, CLEC3B, TFPI, CDH2, CPAP, EGFL7, SELL, HGFAC, APOM, PKD1, CRTAC1, FASLG, APOBR, ACE2, ARHGAP5, CCL24, SAA4, BCL2L15, FCRL5, F7, CPVL, HADH, APOL1, CRIPTO, RBP5, CA9, APOE, C7, KIR2DL2, SGSH, CHGA, FGL1, BRK1, SPINK5, TNFRSF21, MANSC1, CEACAM16, GFAP, CYB5R2, IQGAP2, LRP1, NME3, GP1BA
Column: 41467_2024_45233_MOESM6_ESM.xlsx-Supplementary_Data_3-Unnamed_47

Paper: PMC10837160
